Gene lists read by software from the paper's tables and supplementary files (Rummagene). Names were converted to human gene symbols, whatever the organism studied; row order is not kept.

Genes (106): ANO1, APOBEC3B, APOC1, ARPC1B, ATAD2, AURKA, BAMBI, BGN, BORA, CCL20, CCNE1, CDC25B, CDC6, CDH11, CDKN3, CEP55, CKS1B, COL10A1, COL11A1, COL1A1, COL1A2, COL3A1, COL5A1, COL5A2, COL6A3, CST1, CXCL1, CXCL10, CXCL8, DLGAP5, DSG2, DTL, EPCAM, FAP, FOXM1, FZD6, GINS1, HLTF, HMGB3, HOXA10, HOXB7, HOXC10, IFI30, IFI44, IFI6, IGF2BP2, IGFBP3, INHBA, ISG15, ITGA6, KIF14, KIF20A, KIF23, KIF4A, KRT17, KRT8, LAMB3, LAMC2, LAPTM4B, LOX, MAGEA6, MARCKSL1, MCM10, MCM2, MDK, MEST, MFAP2, MINPP1, MMP1, MMP10, MMP11, MMP12, MMP13, MMP3, MMP9, MYBL2, NEK2, NETO2, NOX4, ODC1, OLFML2B, PLA2G7, PLAU, PMEPA1, POSTN, PXDN, RAB15, RAD51AP1, RPL39L, SERPINE1, SERPINH1, SFRP4, SNX10, SPAG5, SPP1, SULF1, TAF1A, TGFBI, THBS2, TMEM97, TOP2A, TPX2, TRIP13, UBE2C, VCAN, VOPP1
Column: medi-99-e20340-s001.docx-0-ID
Caption: Supplemental Digital Content

Genes (105): ABLIM1, ABLIM3, ADAMDEC1, ADH7, ALOX12, ANXA1, APOE, ASPM, BBOX1, BUB1, C1orf116, CDA, CDC20, CDCA3, CDH3, CEACAM7, CENPF, CLCA4, CLIC3, COCH, CRABP2, CRCT1, CRISP3, CRNN, CRYAB, CWH43, CXCR2, CYP2C18, CYP4B1, DUSP5, ECM1, ECT2, EMP1, ENDOU, EPS8L1, FANCI, FCER1A, FIRRM, FLG, FMO2, GABRP, GALNT6, GDPD3, GPD1L, GPX3, GYS2, HLF, HPGD, HSPB8, IL18, IL1RN, IL36A, ITPRID2, IVL, KAT2B, KIF15, KIF18A, KLK11, KLK12, KLK13, KRT13, KRT4, KRT78, LPIN1, LRRC8D, MAB21L4, MAGEA2B, MAL, MALL, MXD1, PAX9, PITX1, POGLUT2, PPL, PPP1R3C, PRAME, PRC1, PSCA, PTN, RAD54L, RAI14, RHCG, RUVBL1, SASH1, SCEL, SCNN1B, SERPINB1, SERPINB2, SERPINB3, SERPINB4, SLC39A14, SLCO1B3, SLURP1, SPINK5, SPINK7, SPRR3, STIL, SULT2B1, TGM1, TGM3, TMPRSS11B, TMPRSS11D, TMPRSS11E, UPK1A, ZNF185
Column: medi-99-e20340-s001.docx-0-ID_1
Caption: Supplemental Digital Content

Genes (103): ACP3, ACTG2, ADH1B, ALDH3A1, ALOX15B, ANXA9, ARHGAP10, BDKRB1, BEX4, BLNK, BLVRB, C7, CAB39L, CD207, CD24, CEACAM6, CES2, CH25H, CITED2, CPPED1, CRIP2, CRISP2, CSTB, CYP11A1, CYP2J2, CYP4F3, DHRS1, DHRS9, DIO2, DNASE1L3, DSC2, DSG1, DYNLT3, EDN3, EHD3, EHF, ELOVL4, ENTREP1, EPB41L3, EPHX2, EPHX3, EREG, ETFDH, EVPL, FGFBP1, FUT3, FUT6, GALNT12, HOPX, ID4, IL1R2, ITM2A, KLF4, LYPD3, MEIS1, MGLL, NDRG2, NMU, NUCB2, P2RY14, PADI1, PAIP2B, PALMD, PCP4, PHACTR4, PLAC8, PLP1, PMM1, PRSS27, PRSS3, PTGS1, PTK6, RAB11A, RAB27B, RRAD, RRAGD, SECISBP2L, SERPINB13, SLC16A6, SLC16A7, SLC24A3, SLC25A23, SLC27A6, SLC39A2, SLC6A1, SLPI, SORBS2, SPRR1A, SPRR2B, SSBP2, STN1, TCN1, TF, TFAP2B, TLR3, TMEM40, TRIP10, TTC9, UBL3, UGT1A3, YOD1, ZFP36, ZNF426
Column: medi-99-e20340-s001.docx-0-ID_2
Caption: Supplemental Digital Content

Paper: PMC7254712
